Paper: PMC11233389 (part 7 of 9)
Gene lists read by software from the paper's tables and supplementary files (Rummagene). Names were converted to human gene symbols, whatever the organism studied; row order is not kept.

Column: 12031_2024_2236_MOESM10_ESM.xlsx-common_ave_control2-geneName
Genes (480): RTN4, RPRD1B, CRPPA, NAXD, CHD7, CRKL, FBXW7, CORO1C, ASXL1, DNAJC6, BEND6, VRK2, CCDC9, ZNF337, MNAT1, SLC45A4, BAZ2B, TMEM132D, SDCCAG8, C10orf90, PTK2, MKLN1, REPS2, TRHDE, MTR, USP25, NCKAP1, SOS2, ZNF800, LZIC, RIC3, AFF2, ATP8B1, FMN2, KPNA5, MARK3, LONP2, AHI1, NIPBL, LRBA, RAPGEF5, UIMC1, MGA, CCDC66, MARCHF6, PRRC2B, NFATC3, MCF2L2, PAPOLA, PHF21A, POU2F1, UBAC2, MLIP, THRB, ALMS1, AKT3, RNF169, PPM1B, NRXN1, CABYR, HAT1, COG2, RIMS2, RNF13, TBC1D1, KDM1A, PDE8A, HDAC11, UBR2, DNAAF11, PALS1, LPXN, SENP6, DEK, FAM193B, PEX3, SLC15A4, STX6, ARHGAP26, BRD10, NFX1, DENND4A, LIFR, GABRB2, MLLT3, MOBP, BROX, ANKIB1, ANO4, ERBIN, TARS3, DLGAP1, ATP9A, SLTM, C2CD5, PEAK1, TIMMDC1, XPO1, NEK1, ANKHD1, HDGFL3, RERE, ZC3H6, KCNN2, QSER1, VPS13C, ARMC2, ZNF827, BPTF, ATRNL1, MYO9B, ARFGEF3, AKAP12, EIF4G3, XRCC5, TNIK, HTT, CEP162, TNPO3, KANSL1L, UXS1, SOBP, ZFAND6, RNF220, DGKI, CCSER1, LINS1, HABP4, ATG4C, GABBR2, APBB2, NCAM1, APC, EXOC6B, HECTD1, GOSR1, MAPK8, ATPAF2, QTMAN, NTRK2, ACER2, ACADM, PRUNE2, AFF1, RHOBTB3, LMTK2, EIF3H, PHF14, FRYL, SETD3, GPSM2, ECE1, PRKG2, DGKB, ZNF236, CDC42BPA, SYT14, ARHGEF12, CLEC16A, ARHGAP10, CAPRIN1, TDRD3, BAZ1B, ACVR2A, SCMH1, SPECC1, MAN2A1, TPST1, ARHGAP32, ASPH, KLHL24, SLC25A16, UBXN7, DNM3, UBA2, ZC3HC1, BRAF, BTBD10, DIS3L2, CAMSAP1, UBQLN1, YY1AP1, SH3D19, ARHGEF28, PSEN1, ASPHD1, RPAP2, AP3B2, APP, CCDC126, CBFA2T2, ELK4, MSANTD3-TMEFF1, POLR3C, GUCY1B1, TRIP12, DLG1, ARHGAP5, NPRL3, USP48, NFIB, SPATA6, KHDRBS2, TOP1, SHPRH, MMP24, EEA1, FHOD3, PCLO, FAM228B, PICALM, PCCA, ASB3, ASAP1, PRKACB, VPS50, SEPTIN11, NUP205, GOLM2, ARHGEF7, SFMBT2, ZNF430, SLAIN1, PPP4R3A, ERCC4, PIAS1, JAZF1, DENND1A, SPAG16, MARK1, RBM26, RAD23B, PSMB1, TENM3, GPHN, SCLT1, CUX1, CCDC91, UBE3A, RLF, PPP6R2, PAK3, TRIM2, HMG20A, ZNF577, LPGAT1, SYNE1, PARG, AUTS2, FUT8, TNRC6B, MAP7, NDST3, PTPRA, HAGH, PEX5L, IL1RAPL1, R3HDM1, PRDM2, RBM39, EMC2, ELF2, CFAP210, HIPK3, SCAF11, TULP4, ERC1, TMEM165, CEP192, MAGI2, MAN1A2, FARSA, NCAM2, CASP8AP2, RAPGEF2, HIVEP1, SATB1, SATB2, ATP5F1C, ANAPC16, MTA3, CCNY, CCSER2, QKI, DDX17, CDK13, ZNF638, INTU, FOCAD, MORC3, ATXN1, ST3GAL6, MCCC1, VMP1, DPYSL2, STX12, N4BP2L2, USP22, DNAAF9, PLEKHM3, MBOAT2, INTS6L, STK39, TTC39C, SNTG1, CCDC7, OSBPL1A, BBX, BBS9, SAFB2, ZKSCAN1, XRN2, SPPL3, CACNA2D1, LMBRD1, UBR3, PHIP, ZMYND11, ERC2, RNF138, SCAP, CDYL, DNAI4, VEZT, FAM13B, MTMR3, DPP10, NR3C1, AFF4, MYO1E, RNASEH2B, ASH1L, KMT2E, CSNK1G3, ATP9B, ARHGAP21, SPIDR, TXNDC16, AGAP1, INO80, SANBR, TLE4, ADGRB3, LPAR1, TBCD, TMTC2, ANKAR, NCEH1, DYNC1H1, BMPR2, GRHPR, VCAN, ZNF292, PIEZO2, SLC8A1, HFM1, SLC25A26, FNDC3A, TMCC1, VWA8, EPS15, EVI5, PLPBP, PMS1, KATNAL2, SLC12A2, AGTPBP1, CERCAM, KRABD5, DYRK1A, DOCK1, IBTK, EPB41L2, ATP5PD, PCNX2, PRDM5, BRWD3, PPP2R2A, STXBP5L, PPP1R16B, UBE2K, BACH1, ACAP2, MAP3K5, PSMA7, RMDN3, MRPS35, HYCC1, FTO, ZMYM2, RIMS1, FCHO2, AMBRA1, RANBP9, HERPUD2, NF2, UBAP2, ANKRD12, PPFIA2, CPLANE1, MINDY3, CARNMT1, CLNS1A, FANCL, RBM33, KHDRBS3, CWC22, TMOD2, LARGE1, PHC3, ANKS1B, PTP4A2, RSF1, RBBP8, ZBTB44, CAMSAP2, SH3GL3, ABHD2, ZNF609, SHOC2, GLCCI1, ATP2B1, ROCK1, TLCD4, SMARCA5, PLEKHA5, FBXO7, FBXW4, DZIP3, RSRC2, ZNF652, VPS53, EPB41L4B, PSD3, PPA2, LGMN, MAML2, FMN1, KAT6A, ORC5, MTDH, LRRC40, PALS2, CARF, MIB1, SGMS1, RILPL1, CSMD3, TJP1, DPYSL5, ANK3, MTCL1, MCTP1, ANKRD17, OGDH, HEATR5B, DOP1B, UPF2, PDXK, HOMER1, EXOC6, SRFBP1, NEBL, FKBP8, HPS5, DCUN1D4, VAC14, PPP1R12A, UTP18, UNC13C, MITD1, CDK8, TET1, TANGO6, MAML3, RPS6KC1, TMEM181, ZZZ3, SPECC1L, DPY19L1

Column: 12031_2024_2236_MOESM10_ESM.xlsx-common_ave_control3-geneName
Genes (1857): AUTS2, SBNO1, CCDC91, MVB12B, CHSY1, FCHO2, GIN1, TMEM135, REEP3, SLC16A10, CCDC30, RAPGEF2, ARHGEF28, USP54, CASK, STAM2, SCN8A, MAN2A1, CAMSAP1, CACTIN, NMD3, SMARCAD1, FEZ2, ZNF346, SHOC2, PPP1R12B, SCFD1, TASP1, OSTF1, LMBRD2, KTN1, TULP4, CEP112, CACNA1B, TMEM132D, XRN1, ABLIM1, EXOC5, ZFYVE9, USP7, HDAC9, WNK1, RTN3, ZNF148, CDC42BPB, ST18, MNAT1, ADGRL3, PCMTD1, ZNF609, SNX13, SERGEF, HSPA4, ARL3, NSD3, RIMBP2, NCAM2, EML5, CEP290, ITFG1, FARSA, ARID4A, UBQLN1, SMAD5, ULK2, WWP1, TACC1, VPS13B, VIRMA, GOLGA1, CCT2, PLPPR4, USP24, TRHDE, BACH1, RAPGEF6, UBE3A, TMEM260, VPS35L, SYT14, PHF21A, PSMA5, LDB2, LRCH1, TFDP2, ZC3H18, CELF2, ZSCAN26, PPIL4, RYR2, ITGB3BP, PREX2, FAM13B, ACTR3B, MTMR12, PRSS12, CSE1L, TCTN1, PRKCA, POU6F2, STMN2, CYP51A1, MAGI2, IQUB, CABLES1, HECTD4, SUCLA2, ARFGEF1, PNN, HECW1, LRRC4C, MICAL3, GAS7, ASXL1, MAMLD1, ARMC2, GOLGB1, UVRAG, MSRA, ANKS6, CNOT6L, BLTP3A, KCNMA1, BAZ1B, SCFD2, ARHGAP10, TTC39C, LDLRAD3, CACNA2D1, NDUFA10, RNF38, PAK3, SBDS, BBX, ARHGAP42, DCAF17, CTNNA2, DGKB, SMAD2, DLAT, CSPP1, ZDHHC15, PAPOLA, ERCC6, USP25, CHMP5, RHOBTB3, TK2, VPS8, RAB18, PPP4R3B, PLXDC2, NFYB, GABPB2, FGFR2, CRIM1, IFT74, KDM3B, CSMD1, AK5, SUGT1, TLK1, FAM177A1, MPP1, DPYD, SETDB2, SH3GL3, RHBDD1, SCMH1, CARNMT1, STRBP, TAF2, ZMYND11, BPTF, TMEM67, MIGA1, PRDM4, SNAP91, RNF4, CD99L2, ATG5, STXBP5L, PLPPR5, LDLRAD4, YTHDC2, SNX1, ZNF254, STXBP5, TRMT44, GLIS1, LPAR1, TRPM3, PPFIA2, STK40, C2CD3, CAMK2G, ADARB1, IARS1, NADK2, ATR, XPO7, RNF34, OXR1, RBM6, PRKACB, CLNS1A, GNAO1, ATP9B, PRKCZ, ATRX, RPS6KC1, ZNF418, SLTM, TRIM58, PIK3C3, GUCY1B1, DLG1, CASP8AP2, NAPEPLD, USP48, DISC1, CDK13, UBE2Q2, STRN3, PHIP, TMEM245, ATF1, FBXL13, NT5C3A, PTPRK, RPH3A, KDM1B, HNRNPLL, MAN1A2, SYT9, RPRD2, ATP8B4, TLCD4, R3HDM2, CWF19L2, FNIP2, RB1CC1, BRWD3, MAPKAP1, BCKDHB, ZBTB10, BDP1, RNF138, ZDHHC21, GINM1, SEC23IP, ASPHD1, TRAPPC6B, CDKAL1, ZRANB1, TMEM38B, GNPTAB, TANK, MLLT3, CPNE5, CPLANE1, SIPA1L1, ZBTB44, KIAA0319, TTC7B, GCN1, ARL13B, KIAA0753, AEBP2, STIL, SMARCC1, NIM1K, HBS1L, CCDC138, ZNF841, HPRT1, DENND2A, UTP4, UBXN4, RFX3, TMEM138, BNIP3L, YME1L1, CEP350, GAS2, MKLN1, MCM3AP, ZZZ3, ZBTB35, PTBP2, GOLM2, VWA8, TTC19, MLIP, EPB41L5, ANKH, STAU1, GSPT1, POC5, HAGH, EPHA5, RARS1, LPIN1, CYB5R4, PTPN3, FBXO34, PPP4R1, MBD5, OPHN1, KLHDC1, OXCT1, LARP1B, NCOA2, CTCF, NRXN3, PAN3, JAZF1, POC1B, SPAG9, CAMLG, PPP6R2, CUL2, PITPNB, TMEM87A, PDPR, ATRNL1, PHF20, MIOS, GPATCH2L, ALS2, INTS6L, SLF2, COMMD1, TBC1D31, REPS2, ARFGEF2, EFR3A, MRRF, GLE1, DYNC1H1, EPB41L3, DCAF10, PPP2R2D, B4GALT6, SESTD1, CDH20, SENP2, TAX1BP1, RNF19A, PTPDC1, ZFAT, RTN4, SRSF4, FBXW7, ATP2C1, SATB2, GFM2, PCNX1, ZNF423, GPSM2, GLS2, QTMAN, ARHGEF12, GDI2, TTC13, RMDN2, CCDC7, CACNB4, DGKI, EMC2, MAGI3, ELAVL2, TRIM33, CCSER2, MFF, ACER3, ABR, DLG2, DDX10, PALS1, GALK2, ACAP2, ARHGAP44, BCLAF3, DCUN1D4, AASS, NF1, SORBS1, CADPS2, UTP18, MTREX, GLS, CSF2RA, RAB11FIP1, MTO1, RSRC1, ZNF292, FBXL17, ATG4C, MRPL3, CHD2, FAM20B, CUL1, NRXN2, RSU1, CSGALNACT2, TSN, SDF4, ZCWPW2, SLC38A1, WDFY3, DPYSL2, IFT46, PAFAH1B2, TLE4, BEND6, KIF3A, GNAQ, COL24A1, LMTK2, AFG2A, DSCAM, GPATCH1, CATSPERG, MOB1A, KCNH7, MIPOL1, CLIP4, SRCAP, KANSL1L, FHOD3, SHPRH, ZC3H7A, PDXK, MPDZ, WDR26, MAP4K3, EEA1, GPLD1, RRM2B, PLAAT1, TNFRSF21, PIK3CB, RNF24, DNAJC7, NRG4, SAMD4A, QRICH2, CPSF6, ZC3H13, LPGAT1, PIKFYVE, TIA1, BLTP1, KANSL1, TUBGCP5, ADCY2, NLN, NPHP1, SOS1, ARAP2, ZUP1, AP3B2, DENND5B, DCLRE1C, CKAP5, PEX6, MRTFA, FNDC3B, SEMA3C, OMA1, APPL1, GKAP1, L2HGDH, GDAP1, TCTN2, KLHL20, SCP2, CUL5, MED12L, ECE1, PTPRR, SLC4A4, PAIP2, TNIK, IDE, EPB41L2, TRIM2, SLC25A16, TOX2, SDCCAG8, ELK4, RPS6KA3, MAGI1, DYRK1A, CDH8, TNRC6B, G3BP1, NFASC, SLMAP, PTN, SV2B, TMX4, GON4L, CHORDC1, CNTRL, CCSER1, PIP4K2A, HTT, TBC1D19, DNAJC1, ZDHHC20, PPARG, GNB4, TMEM164, DNAJB12, MTDH, PIK3C2A, ARHGAP17, EIF4G3, ABCA10, ADCY1, SPATS2, SLC38A6, SPATA7, CUX2, ACACA, TMEM116, ZNF277, FECH, REV3L, ARHGEF26, ZMYM5, NALCN, UBA2, CAPN7, APC, WASHC3, MED13L, BAZ2B, AMN1, SUV39H2, LRP6, DEGS1, PDK1, SPAG16, FRMD4A, STOX2, INPP4B, NUP160, C2CD5, ZFR, EZH1, ZCCHC2, PIK3R1, ORC4, EIF3H, TRIM35, MRPS35, RNF214, TRMT11, KATNAL1, YY1AP1, CNOT11, PSMD1, FCHSD2, WDPCP, MGAT4A, BTRC, TCF20, BIVM-ERCC5, PPP3CC, AK9, CNKSR2, SLC30A6, SARNP, FAT3, ZNF430, BBS9, NFIA, FUT8, UQCRC2, ZNF236, FGGY, SATB1, SEPTIN7, TYRO3, SLC37A3, BMPR1B, ZMYM4, GPHN, DHX33, KIF2A, DRC8, ARIH1, FKBP8, RABEP1, KIAA1328, PAK2, SYN3, ASCC3, OGA, UTRN, NAV3, KITLG, ANKIB1, CACNA1C, PALS2, CBFA2T2, CCDC40, SLC7A11, RASSF8, NAPB, SMURF2, VPS37A, HECW2, UBE2G1, NFX1, CFAP43, ASB3, ARHGAP12, ABI2, HDGFL3, ELMOD3, INO80, RAB6A, KCNC4, CCDC126, ATXN1, DNAH7, PEX5L, CREBRF, SNX4, OAT, HADHB, BRAF, NELL2, PEX1, SMYD3, FBXW8, SLC39A10, SYT1, TBC1D22A, NUP153, ARIH2, CBFB, CAMK4, CSNK1A1, ZNF44, TCERG1L, SPECC1L, FMNL3, PRDM2, UIMC1, FAM114A2, KHDRBS2, TTLL11, ANAPC2, EDC3, ETV5, TASOR, GABRB3, STK39, PKN2, PARN, UTP20, DCLK2, HPS5, PPP2R5A, SPAST, DLGAP1, EPHX2, ATG7, AFTPH, GRAMD1B, ATXN10, HP1BP3, RIC8B, SWT1, SLC12A2, SLC2A13, PRDM5, CPNE3, ST7L, UNC13B, EEFSEC, FBXL5, EIF4B, RBM14-RBM4, ILRUN, RPRD1A, ZFAND6, RDX, RAB2A, PUM1, SMAD1, FNBP4, LRRK2, PDE4D, AMBRA1, GPATCH8, RDH11, ESYT2, PGGT1B, JAK2, STX12, TNPO1, NUP42, METAP2, VIPAS39, GIGYF2, RNF169, FNDC3A, PSMB5, SMAP1, ILKAP, MAP3K4, SNTB2, HABP4, SETD2, TIMMDC1, PAPSS1, RPRD1B, CANX, ATP11B, SEC11A, STARD3NL, FASTKD1, DHX36, NRXN1, EXOC6B, KIF16B, ANO10, MAPK8, NCOA1, ZHX3, DPP8, ACAD11, VPS53, PHKB, ARHGAP26, TAOK1, DPY19L1, TMOD3, THADA, FAM135B, PPP1R21, PUM2, CLASP2, HOOK3, FAM135A, MSH3, LCLAT1, PUS7L, N4BP2L2, AMD1, DENND4A, ASAP1, TMCC1, GABRB2, CCDC66, BICRAL, WBP2NL, CARF, PTPN4, MTHFD2L, NELL1, GOLM1, MANBA, MAPDA, ZEB1, POLI, DPP10, WDR59, CCDC62, SRPK2, ZFYVE16, IPO11, SPECC1, METTL6, CNTNAP5, GRM7, ACVR2A, DMD, TRIM9, TNFAIP8L2-SCNM1, CALCOCO1, MBD2, NFIC, IQGAP1, NSD2, HMGCL, GRK3, MGA, RNF216, AKAP12, ARPP21, DMTF1, CFAP210, CARMIL1, APPBP2, TARBP1, ABHD2, EP300, ZMYM2, ZC3H14, PTK2, ZNF577, AKAP10, FBXW4, ELMOD1, PHC3, TXLNG, TBCEL, PRPF40A, MFSD8, TM7SF3, PDIA4, METTL8, KDM4C, NPAS3, XPNPEP3, FOXP1, CCNB1, TMOD2, LRCH3, FAM185A, DRC1, RIMS1, RNASEH2B, PGAP1, GLT1D1, RNF144A, GRIN2B, ATP2A2, FGD4, SACM1L, CRPPA, C6orf136, GLG1, NCOA4, PPP4R3A, ABL2, AGGF1, PDHX, UBR2, SEPTIN11, GARNL3, VPS13D, PIAS1, ZNF638, HECTD1, ADAMTS19, CCDC134, MEIS3, SUCO, B3GLCT, TTL, CCDC148, LPXN, YIPF6, ZNF365, PSEN1, UBR5, CCP110, GRK4, TIAM1, USP45, HNRNPM, DYNC2I1, NCOR1, PNISR, STX6, GPD1L, KCNN2, LIFR, ANKRD17, ZNF483, UHRF2, PPFIA1, LINGO1, XPO6, PER3, PPM1H, GOSR1, SSBP2, NOP14, TSPAN15, REEP1, ATP2B1, AKAP9, LATS1, ERI3, EVI5, VCAN, PTP4A2, OSBPL8, BCO2, XKR9, MBOAT2, ANKS1B, DYNC1I1, HMGCLL1, PSD3, FER, RTN4IP1, SIRT5, NAV2, PPARGC1A, STK33, NCEH1, ACSL3, KIAA0319L, MYH10, TRIP12, TTC28, RABGAP1, NASP, BKGD, CACNA2D3, SPATS2L, TSG101, FAM120A, CYFIP2, MAP7, APOOL, LZIC, PRPSAP2, AHI1, CADM2, CCDC9, ARL8B, ZNF827, ATAD2B, WAPL, FTO, GATAD2B, RALBP1, PCM1, SNTG1, TDRD3, ADCY8, UXS1, PLPBP, FRA10AC1, RBM45, XRN2, MACF1, ZBTB41, NSD1, FAM171B, PARG, TERF2, MINDY3, TSNAX, NTNG1, PTPN13, KCNH8, FAM169A, ZDBF2, ABCA3, EDIL3, NEK4, CLASP1, PAPPA2, ATP6V0A1, ALMS1, PRKCB, CADM1, NDFIP2, FNIP1, GMPS, IPO9, AGPAT4, CORIN, EPB41L4A, CERCAM, LNPK, HIPK3, DENND4C, SLF1, HEATR5A, CDK14, SLC4A7, WDR20, AKT3, FMN1, RUFY2, NEO1, PCNT, KDM2B, PMS1, CWC27, ZNF766, COG6, DNAJA1, ITCH, ANKRD12, REV1, UBN2, RBM23, PPP1R16B, LRP1B, AP3S1, VAMP3, FAM228B, SEC62, NFATC3, TMEM232, THRB, MPZL1, SYNE1, RHOT1, ECD, SUZ12, WAC, ZSWIM5, FAM120B, CYLD, UNC13C, SLX4IP, YAF2, RNPEP, PDE7B, SYNDIG1, ARNT2, LSAMP, NCOA3, ORC2, HEATR5B, UPF2, UBXN7, VAPB, BTBD8, NBEA, STX18, GPBP1L1, IFI6, FOXK2, DDX50, SCAP, FRMD5, LARP7, SCAF4, ERC1, CDADC1, PKD1L1, HERC1, ZFAND1, FBXL4, TBCK, CDC42BPA, SKAP2, FIP1L1, SUSD1, NDUFB2, GAB1, SCLT1, PIAS2, NR3C1, DDX17, KMT2C, ORC5, TTC33, SETD3, CRYZL1, CNOT10, ANO5, ANO4, NFKB1, LUC7L2, ZBTB11, NEURL1, CHD1L, PLEKHA5, FCHO1, PHACTR1, IFT81, DTNA, BTBD7, RBBP8, MMP16, APBB2, DRC11, SLAIN1, ZNF451, TRPS1, SCAI, TTLL7, CRBN, TARS3, IBTK, DOP1B, MYRIP, SPAG5, KPNB1, ZBTB46, ANKRD13C, CYRIB, UBXN2A, MSANTD1, ANK3, PTGES3, MGAT5, SCAF11, SLC38A7, CEP85L, ERC2, TMEM131, GSAP, DMXL1, ARHGEF10L, CATSPERT, CEP128, OGDH, LMBRD1, KDM5A, VTI1A, PHF8, MYSM1, NEDD4L, QKI, NRCAM, ETFA, CREBBP, GLB1, EYA3, SLC45A4, RASA2, RAB23, ATCAY, NDST3, MYO9A, RNF149, GNB1, UBE2R2, SIK3, BRF1, MED13, RICTOR, CERS6, MTA3, EMSY, PIEZO2, LIMCH1, ZBTB49, KHDRBS1, RSL1D1, RBM33, AFG1L, PI4KB, KCNH1, MCU, CTNND2, RC3H1, AAGAB, MCTP1, PRMT2, NHSL1, RNGTT, NOL4, PARP8, SELENOI, SHQ1, ZMYND8, ITSN2, RIMS2, PDS5A, PSMB1, SYTL5, CEP70, STXBP4, ARID1A, PITPNC1, ATP13A3, PARM1, KDM8, CLIP1, ADGRB3, KANK1, CUX1, CHD6, PHF7, ARHGAP5, PDCD10, PCNX2, NCOR2, RBFOX1, RALGAPA1, RAB3IP, PCDH7, RASGRP1, RPS6KB1, NTRK2, BFAR, EPHX4, FAF1, DOCK4, ESCO1, BTBD9, SEPTIN10, RBM39, CEP95, PEX3, VPS13A, LRRC7, MTUS1, CCNYL1, ME2, FAM216A, MIA2, SUPT3H, ACADM, NIPBL, SNX14, PANK3, GDAP2, DZIP1, KCNK2, SENP6, ANK2, KIF1B, PATJ, MTMR7, PSMA7, FRY, SGMS1, NETO2, ASH1L, MNT, PEX13, CCAR1, SLAIN2, CAPRIN1, TMTC2, IQCK, VRK2, ZNF680, CLK1, DNA2, SUN1, ZNF385B, SAMHD1, STAMBPL1, CLVS1, WDR1, KCTD3, CHRM3, POLR3C, DYM, PKD2, INTS8, CDC14B, GRIP1, RELL1, PCLO, NOPCHAP1, SGPL1, TMEM62, PKNOX2, GPR158, CREG1, PACRGL, STX17, RC3H2, PPHLN1, DROSHA, CDC14A, IARS2, SOBP, FANCL, PKP4, SH3D19, RABGAP1L, SETBP1, ATXN7, GARRE1, HENMT1, NECTIN3, DST, ZFPM2, NLK, VPS13C, CDK17, HERC4, MIB1, HNRNPC, SPPL3, PRRG1, RIPK1, URI1, GPBP1, QSER1, BRD10, PCSK2, DNAAF11, SNX6, ARMH3, EPRS1, OXNAD1, ATP6V0A2, EPB41L4B, AGAP1, SOS2, EIF2AK1, CEP192, IFNGR2, PBRM1, APIP, GAPVD1, KIAA1958, VPS50, SLC1A4, KLHL8, PSMD5, OSBPL3, TPP2, CRACDL, HIBADH, SCAPER, PDE3B, SFMBT2, KLHL24, VWA3A, SLC4A10, SMARCA5, TOP1, HMG20A, RIC3, ASXL3, BTBD10, ROS1, TM9SF3, EPHA3, ZC3H6, MARK1, R3HDM1, DOCK1, APLF, HSPA12A, DOCK11, AMPH, EML6, CAPZA1, DPY19L2, SCAF8, CSNK1G3, ZFX, WDR7, PSME3IP1, DHDDS, TMEM165, RAB3GAP1, ADD3, SSX2IP, FBXO11, ARID4B, UNC79, ATF7IP, MPHOSPH9, DPYSL5, TRAF3, NCOA6, DIS3, GOLPH3, PLOD2, EIF2AK4, COPS2, CHD9, ARFIP1, HDAC5, TBC1D14, MAP2K4, FBXL2, GFPT1, SLC8A1, OSBPL11, GRIK2, METTL3, NEK10, AFF1, RASAL2, CNTN1, PTPN12, ATXN2, INTU, RUSC2, TBC1D1, UBE3D, BICDL1, CDK8, TUSC3, DCAF6, CEP83, TASOR2, CDH12, LONP2, DNAH14, SLC25A13, PPA2, ARID2, TUT4, ZFYVE26, ATP5PD, KRABD5, XPO1, DYNC2H1, CDYL2, LNX1, DENND1B, AGK, ASH2L, CACNA1D, ITGAV, UGGT2, MTM1, TBC1D5, ASPH, SANBR, APP, NDUFS1, AFF2, GALNT18, TBPL1, CYP2U1, ANKRD26, PRMT5, MAP3K5, LMBR1, AMFR, PICALM, PCCB, KLHL3, PI4KA, AK6, TEX9, TADA2A, ATP8A2, CDC27, FAM193B, ACER2, TTBK2, PPP1R13B, CD46, PRELID2, ATG16L1, TUT7, IFT57, AURKA, PTPRD, PTBP3, MARK4, RBM26, MYO5A, INPP5F, KIAA1549L, MDGA2, PPP1R12A, PRUNE1, COBL, PDZD2, AP1S3, STK3, DNM3, NOX4, PPIL6, EFCAB6, PLEKHM3, NAA16, MFSD6, PCYOX1, KMT2E, FNBP1, ATP5F1C, MMP24, RLF, TRPC1, REL, MDN1, NMRAL1, ZNF717, TCF4, FANCB, FBXO9, BMPR2, CSRNP2, ARB2A, PCSK5, TEX2, KCNQ3, FMNL2, CHL1, MTCL1, BIRC6, CLEC16A, TENM3, COCH, GLCCI1, SLC6A6, OGG1, ATOSA, SIAE, ZGRF1, CHM, FOXJ3, FRYL, TRAF5, SASH1, TTC3, CTNNBIP1, ELP2, SEC31A, ZMPSTE24, SMC3, ARHGAP35, RILPL1, RYR3, DGKE, MYO1E, RAPGEF4, ATP8A1, MYO6, MYO19, PDE4B, ARCN1, PTPRM, PPP2R2B, SPATA6, EEF1AKMT1, CD163L1, HYCC1, ADAM19, RAB3GAP2, CMTR1, UBR3, MFN2, NEK1, ANKHD1, ARHGAP32, ZNF493, ZNF652, DNTTIP2, STXBP3, TJP1, SLC30A7, PLEKHM1, MTMR3, RPS6KA5, ECPAS, UBE3B, MAPK6, CCZ1, LRBA, CDKL5, AKAP6, CDYL, PRIMPOL, MPPED1, TMEM268, ATE1, SFMBT1, PAK1, USP34, DZIP3, NTRK3, CFLAR, BARD1, EDEM3, DHX29, GLIS3, IGF2R, DNAL1, MARCHF6, GTF2I, EXTL3, ZKSCAN1, NRIP1, GTF2F2, DEK, ROCK1, DGKD, POLN, CLTA, GRHPR, COPS4, SHKBP1, NR3C2, LEPROTL1, PHAX, ATP6V1H, FMN2, UBE2D2, CEP164, PEAK1, FAT1, HTR4, AKAP11, OSBPL1A, BUD23, SLC41A2, PTPN9, USP33, CLOCK, SAFB2, MRNIP, TNPO3, SSH2, RNF13, RAPGEF5, SPIDR, EPS15, TRIM24, GSE1, HACE1, SLC20A2, HOMER1, RERE, KALRN, SNX27, CEP43, MSANTD3, SBF2, NAB1, TMEM181, DNAI4, SMAP2, CAMKMT, TBCE, VMP1, ZNF507, RRAGD, CPSF2, USP31, ZBTB40, NEBL, NOL10, LOC127814297, ADAM32, TXNDC16, RANBP9, FBXO7, MAP4K4, CACNB2, PCCA, SH3GLB1, ANKRD42, MIER1, FNTA, TSGA10, GOLGA5, HUWE1, WDR37, DCLK1, UBE2K, CCZ1B, PLEKHA6, MBP, KAT6B, YPEL2, POLD3, CRKL, GABBR2, AQR, SYT16, ZNF536, KAT6A, MCCC1, STAG1, TSLIG1, TBC1D12, LRRC49, SUPT16H, PIK3R3, DENND1A, NLGN4X, METTL25, AKAP7, MSANTD3-TMEFF1, COP1, STXBP1, HERPUD2, CPEB3, PRKAR1B, AKAP13, ICA1, MCF2L2, DYNC1LI1, REPS1, PCMT1, UCHL3, CHPT1, DCTN6, WDR17, UGP2, CENPS-CORT, PDE8A, LARP4, HMBOX1, LPAR3, CEP295, CCDC90B, FSIP1, CNTNAP2, SFXN5, DHX34, WDR44, CIZ1, KAT14, ZNF608, MITD1, CACNA1A, DMXL2, AP3B1, MYT1L, ZNF425, RNF111, KHDRBS3, MIMS1, LARP4B, PIGN, AGTPBP1, ELF2, CEP85, CDH18, LCORL, GRAMD2B, STAM, AAK1, TANC2, NFIB, DNAJC6, RPAP2, KLHL2, MAPK9, ICA1L, PXYLP1, ERCC6L2, ZNF800, CORO1C, GABRG3, LIG1, FPGT-TNNI3K, PRRC2C, GSK3B, NCAN, TPST1, SLC39A12, EFCAB11, SYT11, CCDC88A, STK38, UBR1, PARD3B, MAPK1, SH3KBP1, WWC3, RRP1B, NARS2, TRPM7, MYO1D, KLHDC10, VRK1, ANKAR, DGKH, NKAP, CADPS, DNAH6, MEMO1, SLCO1A2, CCNY, NRDC, STAU2, SLC25A26, TTC1, PPP6R3, KATNAL2, SLC35F1, HSPBAP1, CDC73, NUCB1, RSF1, SLC35F5, UBP1, MBTD1, TENT2, AMY2B, NIN, UBAP2, L3MBTL4, ARID1B, UNC80, ETNK1, AFDN, RNF130, CABP1, CACHD1, BMPER, RGS7, SAV1, KPNA5, SYCP2L, ELP3, CAMSAP2, TOR1AIP1, BRWD1, TMEM50A, MAPK14, CSMD3, MSL1, AFF4, RYK, PTDSS1, GPALPP1, PTPRA, ME1, PHACTR3, CTC1, FOCAD, SEC24B, FGD6, CPNE8, PRRC2B, NUP205, UBE3C, ASIC2, FAM117B, KDM1A, MYCBP2, PIBF1, MAPRE2, GOLGA4, PHLPP2, NBAS, MAP2K5, EXOC6, VEZT, ZNF208, RBM34, NAA25, ADD1, MORN2, NEMF, WDR41, CELF1, SIPA1L2, ERBIN, ATP9A, RAD51C, SORCS1, CWC22, BMAL2, ARHGEF7, CACUL1, EHBP1, ST6GAL2, AOPEP, ARHGAP21
